Source: Rummagene, which extracts columns of genes from supplementary tables. Genes are given as human symbols even where the study used another organism, and not in the table's order.

Genes (26): ABCF2 ALB CARMIL1 COL12A1 DCPS DNAH17 ENGASE FRMPD3 KRT1 MECP2 MYH7B NAV1 NAV2 PCM1 PKD1 PPFIBP1 PRSS1 PTCH1 RIMS1 RYR2 SCN1A SMCHD1 TCF20 TTN VPS50 ZC3H18
Column: 41419_2021_4069_MOESM12_ESM.xlsx-Foglio5-Unnamed_2
Caption: proteomics approach indicated that T-MVs from different patients have very different content (Supplementary Table S**2**)  Supplementary Table 2

Paper: PMC8371002
